Gene lists read by software from the paper's tables and supplementary files (Rummagene). Names were converted to human gene symbols, whatever the organism studied; row order is not kept.

Genes (135): UBE2O, JAM3, IMP3, JAK1, MRPL20, RPS27A, UTP4, BCL3, ACSL1, IL1R2, ATP6V0A2, CADM1, SDC2, RHOBTB2, UBE3C, BMPR1A, SNAI2, CLTC, ROCK2, POLR3C, TAB2, MRPS18C, YWHAB, POLR3H, PI4KA, SEC61A1, GNL3L, SEC61G, MRPL1, SPHK1, TRAF1, WWP2, SDC4, COL1A2, PRLR, SYNJ2, MET, BRCA1, TP53BP2, NCK2, PPP1CC, LILRB4, RAN, PTPN11, PPP1CA, PARP1, PDGFC, CD70, CARD6, MRPS2, CUL3, ZFYVE16, TFPI, RPL27A, ATP6V1H, COL1A1, NAT10, ARRB1, XRN2, PI4KB, CNTF, DYNC1LI1, FOSL1, NOP56, TNFRSF9, TCF7L2, PDGFRB, CUL4B, RPL6, ARHGEF12, IMPA2, PIP5K1A, TBK1, ITGAV, L1CAM, KEAP1, POLR3B, CXCL12, CUL2, DKC1, CAMK4, NXT2, AMPH, PPARG, HERC3, TNFRSF19, SIAH1, TRIP12, MARCKS, VEGFC, MAVS, CDH2, TIRAP, ASAP1, PLEKHO2, PPP3R1, ANAPC2, CPT1A, FZD1, PTEN, SELPLG, KITLG, TFRC, SMAP2, NEDD4, TLN2, RELA, CDC27, INPP5K, AZI2, CCN2, ERBIN, ACTB, IL6ST, DDX3X, IFNAR1, WDR43, IRAK3, STAM, MYLK, ARHGAP35, AGAP1, NOP58, CREBBP, MAPK1, SMAD7, IL7R, MITF, BPNT2, RCHY1, FZD7, ATP6V0D1, IL17RA, INHBB, IL17RB
Column: 41598_2017_19010_MOESM14_ESM.xlsx-LN2_vs_LN3-Unnamed_195
Caption: of each CoGE related to each 8 + 2 hallmarks. See also Supplementary Tables **7A**  Supplementary table 7A

Genes (71): ATF1, MAD1L1, ETS1, CYP1B1, PRCC, BCL2L11, MSH3, MSH2, DOT1L, MAPK7, GLI3, BMF, MET, DDX3X, HOXA11, CREBBP, TRAF1, PDGFRB, MEF2C, RAPGEF1, RUNX2, RARA, SSX1, ATP6V0D1, JAK1, EGLN1, KIF23, RB1, VEGFC, FGFR1, BMP2K, EZH2, HOXA10, IL6ST, SIRT1, E2F3, NAT1, DNMT1, MAPK1, NCOA4, IL1R2, BRCA1, PDGFC, TCF7L2, RPTOR, FZD7, YWHAB, MITF, CCNG1, SIN3A, ITGAV, MSH6, E2F2, PTPN11, MMP16, RELA, PPARG, CUL2, DDX5, FZD1, MARCKS, PTEN, RARB, HNRNPK, RBL1, KDM6A, ASPSCR1, TPM3, PKM, KAT2B, KITLG
Column: 41598_2017_19010_MOESM14_ESM.xlsx-LN2_vs_LN3-Unnamed_197
Caption: of each CoGE related to each 8 + 2 hallmarks. See also Supplementary Tables **7A**  Supplementary table 7A

Genes (133): IDE, FZD7, RB1, MYH9, TELO2, PKM, PSMD2, CDH2, DYNC1LI1, PSMC4, RAN, MYH10, POLR3B, NEDD4, E2F3, TRAF1, BNIP3, KPNA2, SRSF2, NCK2, NRP1, RHOG, HNRNPUL1, COL1A1, DNAJC3, MET, POLR3H, DDX3X, MAVS, POLR3C, TRRAP, PPP3R1, HK1, FOSL1, RCHY1, IL7R, ARHGEF12, TAF5L, TLN2, PSMD6, REV3L, PPP1CC, POLE, KAT2B, SLC18A2, BCL2L11, PTEN, NUCLEOLIN, SRSF6, CDC27, EEF1A2, SEC61A1, FZD1, CAMK4, PPP1CA, IL1R2, ACTB, SELPLG, NXT2, UCHL1, PSMD1, CXCL12, NUP98, ITGAV, DCTN4, POLE3, VCP, NCOR2, UNG, JAK1, IFNAR1, KSR1, TOMM40, ATP6V1H, TIRAP, HNRNPK, PINK1, ANAPC2, SAR1A, CTTN, ROCK2, SDC2, BACE1, PCNA, USP1, PPARG, SEC61G, BRIP1, ATP6V0A2, TFAM, ALYREF, ATF1, PDGFRB, PTPN11, SRSF3, COL1A2, ARRB1, KPNA1, PSMC5, TPM3, EIF4G1, TBK1, GAPDH, MYBL2, BRCA1, ATP6V0D1, JAM3, GNAO1, BMAL1, TAB2, MAPK1, SRSF1, EEF1A1, BDNF, FANCD2, GTF2I, DCLRE1C, GPS2, PER1, TAF9B, TCF7L2, CLTC, SPHK1, SIN3A, ETS1, CREBBP, YWHAB, HSPA9, SIRT1, RELA, E2F2, FLNA, PSMD11
Column: 41598_2017_19010_MOESM14_ESM.xlsx-LN2_vs_LN3-Unnamed_199
Caption: of each CoGE related to each 8 + 2 hallmarks. See also Supplementary Tables **7A**  Supplementary table 7A

Genes (29): IL1B, IL21R, WNT3A, CXCL10, GABRR2, CCL20, ALOX5, WNT2B, HSPA1L, IL12A, CSF3, IL22RA1, IL24, HSD17B2, IL20, PLAU, PPP2R2C, ADRB1, CACNA1S, SLC27A5, CD40, IL1A, RGS14, SCD5, FRAT2, BBC3, P2RY1, LBP, IL12RB2
Column: 41598_2017_19010_MOESM14_ESM.xlsx-LN2_vs_LN3-Unnamed_201
Caption: of each CoGE related to each 8 + 2 hallmarks. See also Supplementary Tables **7A**  Supplementary table 7A

Genes (19): IL1B, CD40, IL1A, WNT3A, PLAU, WNT2B, CACNA1S, RGS14, SCD5, HSPA1L, SLC27A5, LBP, BBC3, CXCL10, PPP2R2C, P2RY1, CCL20, FRAT2, CXCL11
Column: 41598_2017_19010_MOESM14_ESM.xlsx-LN2_vs_LN3-Unnamed_203
Caption: of each CoGE related to each 8 + 2 hallmarks. See also Supplementary Tables **7A**  Supplementary table 7A

Genes (21): IL1B, IFITM1, ABCG1, CXCL11, WNT3A, HSPA1L, TYMP, CCL20, UBE2L6, CYP2S1, LBP, IL1A, BBC3, CD72, PPP2R2C, CR2, PLAU, HLA-DRA, CD40, CXCL10, WNT2B
Column: 41598_2017_19010_MOESM14_ESM.xlsx-LN2_vs_LN3-Unnamed_205
Caption: of each CoGE related to each 8 + 2 hallmarks. See also Supplementary Tables **7A**  Supplementary table 7A

Genes (11): TYMP, P2RY1, WNT3A, BBC3, WNT2B, SLC27A5, RGS14, SCD5, PPP2R2C, ENTPD3, CA3
Column: 41598_2017_19010_MOESM14_ESM.xlsx-LN2_vs_LN3-Unnamed_207
Caption: of each CoGE related to each 8 + 2 hallmarks. See also Supplementary Tables **7A**  Supplementary table 7A

Genes (21): GABRR2, CXCL10, IL24, IL21R, FRAT2, IL22RA1, HLA-DRA, IL20, IL12RB2, IL1B, CACNA1S, PPP2R2C, ADRB1, IL12A, CSF3, CXCL11, CD40, CCL20, WNT2B, DLL1, WNT3A
Column: 41598_2017_19010_MOESM14_ESM.xlsx-LN2_vs_LN3-Unnamed_209
Caption: of each CoGE related to each 8 + 2 hallmarks. See also Supplementary Tables **7A**  Supplementary table 7A

Genes (44): TNFRSF6B, SHANK1, FES, ALOX5, CD40, CR2, ADRB1, CSF3, IL1B, WNT3A, LDHD, FRAT2, IL1A, P2RY1, IL21R, UBE2L6, PLAU, IL12RB2, CXCL11, DMBT1, RPL39, HSPA1L, SLC27A5, TNFRSF25, IL24, IL20, GABRR2, SEMA4G, LBP, ANK2, CA3, PPP2R2C, WNT2B, IL12A, CACNA1S, CXCL10, HLA-DRA, IL22RA1, BTG2, RPL3L, SCD5, LAMP3, ISG15, CCL20
Column: 41598_2017_19010_MOESM14_ESM.xlsx-LN2_vs_LN3-Unnamed_211
Caption: of each CoGE related to each 8 + 2 hallmarks. See also Supplementary Tables **7A**  Supplementary table 7A

Genes (39): TPK1, MGAM, HSPA1L, WNT3A, LAMP3, ELOVL3, ENTPD3, CRYL1, ASGR1, CYP24A1, ADRB1, IL1B, RPL39, CACNA1S, LDHD, SCD5, CSF3, PPP2R2C, WNT2B, TRPM4, ALOX5, NMNAT3, CYP2S1, CA3, PON3, RPL3L, HSD17B2, IL1A, KYAT1, TYMP, RIMS2, ASNS, DMBT1, SAT1, SLC27A5, KCNJ10, VNN1, BBC3, VNN2
Column: 41598_2017_19010_MOESM14_ESM.xlsx-LN2_vs_LN3-Unnamed_213
Caption: of each CoGE related to each 8 + 2 hallmarks. See also Supplementary Tables **7A**  Supplementary table 7A

Genes (35): FOSB, P2RY1, IFITM1, RPL39, CD40, CXCL11, TNFRSF6B, IL21R, WNT2B, HSPA1L, IL12RB2, CR2, CCL20, IL1B, HLA-DRA, CXCL10, IL1A, PPP2R2C, BBC3, UBE2L6, RILP, CD74, IL22RA1, IL24, PLAU, ISG15, RPL3L, CD72, TNFRSF25, WNT3A, CSF3, ADRB1, IL12A, LBP, IL20
Column: 41598_2017_19010_MOESM14_ESM.xlsx-LN2_vs_LN3-Unnamed_215
Caption: of each CoGE related to each 8 + 2 hallmarks. See also Supplementary Tables **7A**  Supplementary table 7A

Genes (8): PLAU, KYAT1, TYMP, CD40, WNT2B, H2BC26, WNT3A, CYP24A1
Column: 41598_2017_19010_MOESM14_ESM.xlsx-LN2_vs_LN3-Unnamed_217
Caption: of each CoGE related to each 8 + 2 hallmarks. See also Supplementary Tables **7A**  Supplementary table 7A

Genes (29): FOSB, IL12RB2, ALOX5, MNX1, CSF3, CXCL10, CCL20, IL12A, WNT3A, H2BC26, CD40, UBE2L6, ADRB1, GABRR2, WNT2B, CACNA1S, LBP, APOE, HLA-DRA, IL1A, IL1B, RILP, PPP2R2C, CR2, HSPA1L, ENTPD3, CD74, IL21R, BBC3
Column: 41598_2017_19010_MOESM14_ESM.xlsx-LN2_vs_LN3-Unnamed_219
Caption: of each CoGE related to each 8 + 2 hallmarks. See also Supplementary Tables **7A**  Supplementary table 7A

Genes (954): INPP4A, SMAD2, CDC7, LY96, DOCK4, DGKA, GNAO1, ITGA7, PFKFB2, RUVBL1, CD47, CACNA2D3, EGLN1, PRICKLE1, EEF2, DUSP16, CAB39L, INPP5B, MAP2K6, CACNA1I, RAPGEF5, NTRK2, AKR1C1, TNFRSF1B, ITGB2, AGAP2, RRAGB, PLCG2, CACNA1C, NFKBIB, MED4, SPHK1, GTSE1, TAF3, DVL3, FGFR1, ITPKB, MCM2, SIRT1, CX3CL1, COL1A2, CDC26, SKAP1, CAMK2A, ZBTB17, GNA12, FKBP5, PPP2R1B, ATP6V0A2, CACYBP, CYCS, PRKCE, SCNN1A, WNT6, ITGB6, SLC8A1, SLK, PITX2, CTBP1, PPP5C, XIAP, THEM4, ITGAV, CCN2, GTF2F1, DKK1, NRAS, ABL1, CCNA2, PDGFA, INPPL1, PLK3, FYN, RHOA, SCD5, DDB2, PPP2R2B, DAGLA, CLTC, TGFA, ULK1, AR, MAGI1, IL2RG, LAMA2, LAMC2, PRKG2, ESR1, AKR1C3, AP2S1, RELA, IRAK1, PLAU, BCL10, IL20RA, MCM7, LAMB3, SMO, KLF2, WNT11, TAOK3, VDR, PHKB, LAMA1, NOG, AKT1S1, GABRE, SPRED3, CAMK2D, CDKN2C, RCHY1, STK3, ARAP3, FGFR3, NR1H3, PIK3CD, HMOX1, EPHA2, PTGFR, WNT4, MAP3K7, TEC, PIK3C3, BCAR1, IL1B, TP53I3, TFDP1, LAMA3, PER3, PDE1C, CTNNB1, ITGA3, ATP6V1A, FADS2, MYC, CYP27A1, YWHAH, FGF13, CFLAR, DLG4, ANAPC13, TLR2, GNA11, JAK2, IKBKG, PLTP, SESN2, PFKFB3, CDIPT, CDKN1A, FRAT1, MAD1L1, HSD17B8, PPP2R2C, CDC25A, STAM, PRKCD, TAB3, TAF9B, IMPA2, FOSL1, CXCL8, TAB1, TNFSF10, CAMK4, TNFSF13B, GNG11, TNFRSF10B, AVPR1A, BAX, ELAVL1, NF2, PRKG1, WNT10A, IPPK, CASP9, TRAF1, FOXO6, TLN1, CCNG2, ITPR2, GABARAP, TBC1D1, IFNAR2, ILK, DNM2, SGK3, JAG1, TNC, CUL2, NODAL, INSR, FBXO5, PTK2B, PTPN6, CCND2, FGFR2, ADRB2, ANGPTL4, PFKFB1, PPP3CC, MAP3K12, MAD2L1, DLG1, LBP, JAK3, SLC18A2, ADIPOR1, PFKP, NCOA2, PPP2R5A, DGKH, CYP1B1, PPARG, IL4R, ZMAT3, PFKL, TNFSF14, RAC1, STAM2, ITGB4, PPIF, PIAS1, MAPK8IP2, ME1, MAPK8IP3, FPR1, TEAD2, TSC2, BBC3, NCK2, CCND1, RAB11B, MYLK3, PI4K2B, LIFR, ATP6V0E1, HDAC3, TBK1, SPRED2, MYLK, STAT6, SPP1, CACNG8, OLR1, SMC3, SNAI2, GNAS, GAPDH, CCNB2, SLC27A2, MALT1, CDKN1B, LAMA5, MRAS, BAMBI, CREB5, RASSF1, RBX1, HK2, PRKACA, LLGL1, NFKB1, PRKD2, WNT10B, ARNT, SHISA5, HKDC1, MTCP1, SMAD7, HSD17B7, IL6, COMT, CYP7B1, AP2A2, PLA2G4C, GLI3, RAP1GAP, IL24, PPARD, RASAL2, TRAF5, ORC1, RAPGEF1, ORC6, CHRM3, ACVR1, WNT9A, CREBBP, LDLR, SERPINE1, CAMK2B, SGK1, ID2, LPAR1, ALDOA, TAF11, IL7R, TNF, CDKN2D, TGFB1, P2RX7, ACOX2, EGF, MAGI2, GABRA2, CREB3L1, MEF2C, MTOR, THBS3, YWHAB, FOXO1, NFKB2, JUN, BMPR2, GNAL, DUSP8, ATP2B1, PHLPP1, FOXO4, INPP5D, PPP2CA, SMC1A, PLK4, PDGFD, MAPKAPK3, NFATC2, RASSF5, TAF13, AFDN, ITGB1, APOC3, GNB3, FBXO43, ATF4, BDNF, CXCL1, PDGFC, IFNGR1, ITCH, FRAT2, HDAC1, RASA3, NPAS2, CACNA2D1, PTCH1, COL5A2, INPP4B, TCF7L1, TACR1, PRKCA, RPTOR, RAP1A, CXCL10, MLST8, E2F2, SUFU, LRP6, PATJ, WNT5A, SPRY2, STS, AP2M1, ITGB8, ITGA9, RPS6KA1, BRCA1, TSC1, ESPL1, PIK3CB, MCM6, CAMKK1, SLC2A1, GSK3B, PIM1, RYR1, DUSP4, AP2A1, ACSL1, CLOCK, PPP1CC, OXTR, GNB2, SREBF1, HTR7, COL1A1, ENO2, ATF2, CTNND1, UBC, SERPINB5, RPS6KA2, IL12RB2, SESN1, SETD7, TIRAP, TAF5, IFNAR1, ACACB, SMAD4, DUSP3, RGL1, BID, LCK, SCP2, CARD11, INPP5J, INHBE, RALA, CDC16, PAK3, ORC5, PRKAB1, RAB3A, DVL2, CYBB, NGF, RB1, GNA15, CXCL2, AURKA, BUB3, GTF2H1, CAMK2G, THBS1, RASA2, PTPN11, TCF7, DNM1L, ACVR1C, DIO1, PPM1D, SLC25A5, PIP4K2A, PAK1, CD40, PIP4K2C, GTF2F2, IGF1R, RIGI, KITLG, MAP3K2, ADCY9, KL, ELK1, DNM3, ABL2, PTGER3, RAPGEF2, IL13RA2, SOCS3, DGKG, NKD2, MMP9, UNC13A, TP53BP2, CAT, EDN1, PCNA, IL21R, CDKN1C, HSD17B12, ACTB, ELOC, ANGPT1, PIK3R3, SNAP25, FZR1, SP1, BRAP, VDAC2, CDH1, SULT2B1, CSF1, BAG4, IL20RB, PRKCQ, SKP1, PI4KB, CBLC, EP300, PARD6B, VEGFC, FOXO3, HSPA1L, SLC27A5, NR4A1, CTNNBIP1, COL6A1, ADORA2A, VASP, MCM4, RAPGEF3, IL20, VANGL1, CD247, CACNA1E, ZFYVE16, PGAM5, FABP6, TGFB2, BMPR1B, NOS3, RASGRP2, SMAD6, IFNGR2, COL4A4, SOX2, MGLL, PTPRR, HMGCR, CLTA, PIP5K1C, JAK1, GNAI3, PFKFB4, PARP1, E2F3, PLK1, TAOK2, PIK3C2A, IL1A, ADRB1, GABBR1, TIAM1, STAT3, DUSP6, THRB, FABP4, CSNK1D, MED16, ITGA10, TAF8, MLKL, LPAR5, AFP, PRKAG2, FZD5, MDM2, INPP5K, ATP6V1H, CAB39, CDC6, LTBP1, DUSP9, RAB23, CACNG4, CALML5, DUSP10, PLAAT3, DAAM2, PPARGC1A, CPT1A, MAPK11, BCL2L1, ACVR2B, FASN, PFN1, FGF2, STAT4, TICAM1, BNIP3, PAK6, ANAPC2, ARRB1, NTF4, FGF18, SOCS2, S1PR1, WNT3A, ADCY6, MAPK12, GP5, PPP2R3A, ATP6V0D2, ACSL5, MKNK2, MAPK8, PIK3C2B, HSD11B2, GADD45B, BHLHE41, PAK2, RAPGEF4, INPP1, EIF4B, SOCS1, NFATC3, ERCC2, DUSP5, IL15RA, IL22RA1, RGS14, PAK4, EGFR, PIP5K1A, SPRY1, VCAM1, CXCL3, EFNA1, TLR4, DGKD, FAAH, FLNB, TAF6L, VANGL2, YWHAQ, NOTCH1, CDK4, TBL1X, MED24, ATP6V0D1, GAS1, GABRR2, CXCL12, WWC1, BPNT2, PERP, MAPK13, FZD1, ACOX1, PPP1CB, CLTCL1, GTF2H3, TAF7L, CCNE2, TFDP2, SIAH1, CCNE1, TNNC2, CASP7, EFNA5, SDC1, IL1R2, RAG1, FBP2, UNC13B, BMP6, STK4, CD3E, TIMP1, NRG2, PLA2G4E, PPP3R1, MAPK3, CYP2J2, CRB1, GRB2, HSP90AB1, FGF11, RORA, PRICKLE2, MCM5, CYP11A1, LPAR2, MAP3K8, SPRY4, SOCS6, DGKQ, PDGFRB, RIN1, E2F5, FAS, SFN, PPP2R5B, TNFRSF1A, RCAN2, HSP90B1, PER2, PI4KA, SMAD9, STMN1, EPOR, TFRC, ROCK2, CD44, RAF1, PKN3, NOTCH3, NAPEPLD, RAP1B, COL5A1, CPEB1, BHLHE40, P2RX6, TF, PTAFR, ITGA6, OCRL, CDC37, CHEK2, TP73, MCM3, FLNA, TAF12, G6PC3, FYB1, NTF3, BMAL1, CCL5, HDAC2, HBEGF, WNT2B, PGK1, SOCS7, DCN, EGLN2, CCL20, RHEB, HSPA1A, HSPG2, IL23A, STK36, ATP6V0E2, BCL3, ANAPC1, DAG1, VDAC1, FZD8, LAMB1, ANAPC5, FZD2, RAB8A, ANAPC11, ITGA5, STAG1, FBXL3, PHLPP2, CYP2E1, ACTG1, ATP6V1F, CYP1A1, MAPK7, PARD6G, GDF5, PPP3CA, RAPGEF6, IL12A, DAGLB, BCL2L11, ICAM1, LYN, ITPKC, TAF5L, DNM1, MAP4K4, P2RY1, VAV1, BMP2, ATG12, GLI2, YWHAE, RGL2, THBS4, AGRN, SORBS1, BMPR1A, SCARB1, TAF2, AKT2, STIM1, PTK2, ACSL3, BIRC3, SPRED1, RASSF6, ATP2B4, CACNA2D2, PPP1CA, MMP7, BCL2A1, CD14, IL11, CDKN2B, NRG1, SFRP1, ELK4, ARAF, NCOR1, CDC14A, MAP3K1, MECOM, NR1D1, ELF5, SDC4, ALOX5, VWF, UGT1A6, PKMYT1, RIPK1, ATP1B1, GABARAPL1, ADRA1B, ACACA, SCD, MMP2, SPHK2, TLN2, GAB2, SYNJ1, GYS1, AMOT, E2F1, TAF6, SOD2, TCF7L2, CDC20, PDHB, IRF1, RBL1, CDS1, FGF22, CUL1, HSD17B2, IL1R1, RASGRP3, LIPE, NAPA, SIPA1L3, RAD21, MYLK4, CLCF1, KDR, CHEK1, CALB1, THRA, CACNA1S, COL3A1, TAB2, ATP2A2, ITGA2B, CLTB, USP7, ITGA2, ITGB7, GTF2IRD1, PDK1, ATP6V1E1, LTB, FGF5, BTC, CD38, BIRC2, SOCS5, PRKDC, STK11, VEGFB, TBP, LAMC1, MAPK1, FZD7, ADORA2B, HSD17B6, FST, PLD2, CCNG1, MAPK10, LPAR4, CDC27, INPP5A, HOMER2, CACNB1, AXIN2, SYNJ2, SIPA1L2, PDGFB, BIRC5, WNT7A, VEGFA, THBS2, CSF1R, CCNB3, BUB1B, MET, SH2D2A, STIM2, ITGA1, PMAIP1, CD82, SRD5A1, WNT3, ADCY7, PTGS2, CPT1C, MCL1, HSD11B1, ID1, PLCG1, GRIN2D, ADRA1D, ERC1, GTF2I, TGFBR2, RRM2, KSR1, ACVR1B, COL4A1, MAP2K3, PLCD3, TBXA2R, IGFBP3, PHKG2, NSF, CISH, RASGRF1, PER1, STX2, FLNC, HK1, CSF3, STEAP3, ITGA4, TNXB, PTEN, NGFR, ETS1, PIK3AP1, CNTF, ORAI2, SMURF2, RAC2, PRLR, INHBB, LPAR6, NFKBIE, GUCY1A2, DUSP7, EREG, F2R, LEF1, RRAGA, ATP6V1C1, GNG4, ANGPT4, CDC45, IL6ST, COL6A2, ID3, ATP1B3, NOD2, IRS1, KRIT1, CRY1, WNT5B, SLC9A1, GNAI2, PRKD3, MYLK2, CACNG7, FN1, PRKAA1, STAT2, TBL1XR1, PIAS2
Column: 41598_2017_19010_MOESM14_ESM.xlsx-LN2_vs_LN3-Unnamed_222
Caption: of each CoGE related to each 8 + 2 hallmarks. See also Supplementary Tables **7A**  Supplementary table 7A

Genes (685): RAF1, MAD1L1, SFRP1, PLTP, IL1R1, NOD2, IL1B, NCK2, PPP2R1B, EPHA2, CCNE1, ILK, TAOK2, ABL1, DUSP7, MAPK13, ACOX2, GAPDH, CSNK1D, PLK1, WNT2B, NOTCH3, MAPK11, PARD6G, SMC3, DUSP8, SOCS5, ZBTB17, TNFSF10, GYS1, TSC1, MAP3K7, MAPK8, ESPL1, DUSP6, MCM7, E2F5, PAK1, MECOM, LPAR5, RPTOR, CDC16, PDGFRB, BRAP, PHKG2, PPARG, CCR10, LBP, PTK2B, SCD, ANGPT1, FZD8, CDS1, DOCK4, SLC9A1, STAT2, HDAC2, MAP2K3, FGFR2, NFKBIE, MCM6, CXCL8, ACOX1, RASSF5, ANAPC11, ITGB2, GNG4, DGKQ, MED24, PGK1, SPHK1, FYB1, ESR1, FOSL1, WNT5B, FGFR3, RASSF1, CRB1, PRKCQ, BCL3, TICAM1, MRAS, PLCG1, CCL28, MAP4K4, BMP2, RAC2, MTOR, CDC14A, HDAC3, ID1, RRAGB, BUB3, PIK3R3, PPP3R1, PREX1, FGF22, GNA12, ARNT, SMC1A, SOCS3, ANAPC1, ANGPTL4, PYGB, CACNA2D3, CXCL10, TGFBR2, FGF2, CDC45, GNAS, SNAI2, SYNJ1, DUSP3, NFKB2, MAP2K6, GRK3, ORC6, F2R, FOXO4, LLGL1, ID2, PLK4, CAMK2D, WNT10A, NRG1, FAS, CTNNBIP1, ELK1, CAMK2B, USP7, CXCL2, PPARD, SIPA1L2, RRAGA, CDIPT, CPT1A, EREG, PFKFB1, LYN, IFNGR2, MLST8, CACNA2D1, CSF1R, PRKAR2B, GABARAPL1, PPP1CA, WNT10B, TBL1XR1, NFATC3, CXCL9, PPP5C, INSR, PPP3CA, EGLN2, PATJ, TF, PRKCA, ITPR2, RASGRF1, MAP3K2, MEF2C, CDC7, NFATC2, RASA2, EFNA1, TRAF5, FRAT1, PIK3C2A, TNFRSF1A, ANAPC2, BDNF, IL1R2, RBX1, FLOT2, FZD5, WNT7A, RBL1, CCNG2, FPR1, LRP6, RUVBL1, PRKD2, CX3CL1, VASP, ANAPC13, FBP2, LPAR4, DUSP9, ROCK2, SOCS6, STK11, MCM5, SREBF1, RAPGEF6, ELF5, IFNGR1, OLR1, CCNB2, SOD2, SGK3, FGFR1, S1PR1, DNM1L, FZD7, INPP4A, SGK1, TNF, PPP1R3D, PLK3, LPAR2, SOCS7, CDKN1A, CCNA2, CDKN2C, PFKFB2, CASP7, CACNA1S, GNG11, LPAR1, TFDP1, VEGFB, MAPK12, PFKL, PGAM5, RASA3, CACNA1E, IKBKG, ADCY9, ARAF, MAPK3, PCNA, IPPK, FADS2, CUL2, P2RY1, FRAT2, PLAAT3, CDC26, FOXO1, E2F2, TCF7, SPHK2, TAB1, YWHAQ, TP73, MAP3K8, DUSP10, FABP4, ARRB1, RAP1B, MAGI1, CAMK2G, PPP2R2C, NKD2, RPS6KA2, GABARAP, AFP, JUN, PDK1, PDGFA, DGKD, PDE3A, TGFB2, CDC20, WNT4, ADCY6, TAOK3, TIMP1, ORC5, TRAF1, BAG4, DIO1, JAK3, KITLG, FOXO3, CACNA2D2, BCL2L1, ITGB1, PFKFB3, TLN1, BIRC2, PTPN1, CACNG4, TBL1X, SMAD4, PFN1, SORBS1, XIAP, CDK4, PDGFD, MAD2L1, HKDC1, TGFB1, RAG1, GLI2, ETS1, JAG1, EXOC7, EP300, CARD11, CREB5, GNAI3, CCND2, CDC6, TNFSF13B, KSR1, CAT, ADORA2A, ELK4, PFKFB4, YWHAH, MCM2, PI4KA, FGF11, BIRC5, NGFR, WWC1, TAB3, MAPKAPK3, MET, FGF5, ACACB, CACNA1C, E2F1, PIK3CD, TIRAP, SH2D2A, DGKH, PPP1R3C, BCL2A1, CCNE2, ULK1, GNAI2, VEGFA, BNIP3, PTPRF, TLR4, NR1H3, DGKG, FLNA, CTBP1, HBEGF, DVL2, PTGS2, CDKN2B, MALT1, MED16, NCOA2, CACYBP, CSF1, ARAP3, BCAR1, VEGFC, NGF, APOC3, IRAK1, CUL1, GABBR1, FLOT1, CDH1, BIRC3, FLNC, FLNB, PIK3C3, SMAD2, MCM4, IGF1R, OCRL, PAK3, SKP1, AGAP2, ACTG1, YWHAE, CTNND1, RAPGEF3, MMP7, IL7R, FZD1, WNT11, PTPN11, RELA, PRKD3, BTC, GNAO1, SYNJ2, PRKAB1, CCN2, CISH, CALML5, PHKB, CAB39, MAPK10, HMOX1, SOCS2, HK2, RASSF6, CDKN1B, PLAU, STK3, ACSL1, TFDP2, RAPGEF1, PRKAG2, HTR7, DUSP16, PIP5K1C, ME1, RIPK1, LCK, IRS1, CDC27, TBK1, GRK1, UBC, PARP1, SP1, BCL2L11, INPP5D, FABP6, BCL10, PLA2G4C, RAPGEF5, SFN, PLD2, RPS6KA1, DLG4, AFDN, ALDOA, SIRT1, MED4, PDGFB, EIF4B, RHEB, SERPINE1, PLCD3, SLC27A5, PRLR, AMOT, CACNB1, E2F3, GRK5, STAT3, KRIT1, RASGRP2, PDHB, SKAP1, STMN1, PPP1CB, CACNA1I, PAK6, PTK2, PAK2, GRB2, CXCL11, ITCH, RAPGEF4, TNFRSF1B, VANGL1, CASP9, ITGA2B, HK1, RGL1, IL6, TAB2, CHEK1, ATF4, FZR1, PARD6B, STAG1, CCL20, CBLC, HSP90AB1, TEC, TEAD2, MDM2, PPP2CA, ABL2, CPT1C, PIP4K2C, PRKCD, CD3E, TLN2, PLA2G4E, MAGI2, HDAC1, BPNT2, DAAM2, SOX2, DGKA, RGL2, SLC27A2, ATG12, CD247, NCOR1, ANGPT4, JAK2, PPARGC1A, PRKAA1, VAV1, SLC2A1, VANGL2, CFLAR, ITPKC, GNB2, PI4KB, FGF18, PPP2R2B, MAPK1, THBS1, CHEK2, BMP6, ENO2, PPP1CC, NCF1, AKT1S1, CDKN2D, TSC2, NTF3, ITPKB, GDF5, CDC25A, CREBBP, ATP2A2, CXCL16, DVL3, DKK1, ADCY7, BBC3, WNT3, ACACA, INPP5J, GNB3, RAC1, RAP1A, CACNG8, EGFR, BUB1B, SCP2, RASGRP3, KDR, SIPA1L3, HSP90B1, CAMK2A, FZD2, MCM3, PPP3CC, TIAM1, PIP4K2A, CCNB3, NR4A1, TCF7L1, WNT5A, RAP1GAP, ACSL3, BMPR1A, NFKB1, TGFA, RASAL2, NFKBIB, HSPA1L, CDKN1C, BMPR1B, FGF13, AKT2, SOCS1, PRKDC, TFRC, KLF2, TP53BP2, ELOC, FYN, LY96, NOTCH1, PKMYT1, EFNA5, RCAN2, SMAD7, G6PC3, DLG1, VCAM1, MAPK7, RAD21, INPP4B, PRICKLE1, YWHAB, CCR7, RALA, NTF4, BMPR2, GRK2, HOMER2, RAPGEF2, DUSP4, NOS3, PRICKLE2, EGF, PLCG2, CACNG7, NRG2, RB1, CCL5, MMP2, ADORA2B, TCF7L2, CCR2, LTB, PAK4, RGS14, CCND1, ATF2, CYBB, CAB39L, MAPK8IP3, ORC1, CXCL3, FASN, NRAS, MYC, CYP27A1, HSPA1A, CREB3L1, ATP1B3, CXCL1, EDN1, PTEN, CXCL12, WNT9A, INPP5A, GADD45B, STK4, SIAH1, MMP9, IL1A, RHOA, PIK3C2B, PIP5K1A, IMPA2, PFKP, CD14, FOXO6, THRB, PRKCE, MKNK2, ICAM1, ACTB, LIPE, WNT6, PI4K2B, MAP3K1, PIK3CB, INPP1, NF2, PRKACA, SETD7, RIN1, MLKL, CD40, LEF1, THRA, MAPK8IP2, SCD5, ERC1, TNFSF14, EGLN1, PRKAR2A, ANAPC5, PDGFC, PTPRR, DUSP5, FKBP5, MAP3K12, GAB2, PTPN6, INPPL1, CTNNB1, WNT3A, GSK3B, IRF1, BAMBI, AXIN2, ACSL5, INPP5K, RIGI, NTRK2, INPP5B
Column: 41598_2017_19010_MOESM14_ESM.xlsx-LN2_vs_LN3-Unnamed_224
Caption: of each CoGE related to each 8 + 2 hallmarks. See also Supplementary Tables **7A**  Supplementary table 7A

Genes (914): PPP1CA, TAB2, THBS1, SNRPD1, TLR4, RIPK1, UPF3B, PRKAR2B, UBE2QL1, CAMK2G, ARNT, DDX42, PLA2G4E, YWHAH, WNT10B, UBOX5, PI4KA, ELOC, GSTM4, E2F2, CXCL9, ABCB10, NOTCH3, PTGS2, MSI2, NFATC3, PFKFB3, SGK3, ABCA6, RAP1A, MID1, PCNA, BRCA2, MCM2, HPRT1, PLK4, POLD3, PPP2CA, NFKBIB, PTK2B, FZD7, BMPR2, PRIM1, MAOA, CCNB2, IPPK, WNT6, ITGB1, DVL2, ATP1B3, IL1B, NEDD4, ANAPC11, SELPLG, MAD2L1, PTEN, AXIN2, CCNE2, PRPF31, PFKP, GRK5, ABL1, PTPRF, DLG4, POLR2L, OCRL, CXCL3, DNA2, ATG12, FBXO4, SETD7, CSF1, NBN, SYF2, MAPK3, GUSB, FYN, AKR1C1, PLK3, ARHGDIB, TCF7L2, PDHB, BUB1B, TRAF5, CUL4B, ZNF274, RBM22, DHX38, BID, CXCL1, PAK4, STAT2, PTPRM, SLC9A3, ACTB, HERC2, BAG4, INPP4A, NUDT21, INPP5A, BMPR1B, PRLR, TFDP1, GPX8, TCF7L1, POLR3H, PFKFB4, PPP3R1, RNF7, AOX1, LYN, IL1RAP, HSPA1A, TPMT, RAPGEF1, HLA-DOB, ANAPC5, E2F1, RBX1, CDKN2D, RPA2, CAMK4, TXNDC12, CDKN2C, CCNG2, ETF1, TNF, SH2B1, BIRC2, GNB3, ORC6, UBE2D2, UBA6, HNRNPA1L2, NCF1, SMG7, XRCC6, UBE4B, CLDN1, CDH5, YWHAB, RAC1, SDC1, IDH1, PRKAB1, CAT, INSR, FZD5, PPP2R2B, TP73, HLA-E, CNTNAP1, CREB5, BCAR1, JAG1, FTL, CD14, PRKDC, PRKCE, SNRPB2, PRKACA, SLC2A1, ARAF, FMO3, CRB1, SOCS7, PRKCQ, SNRPF, EGLN2, CD82, ITGAV, CADM1, WNT5B, PERP, TRA2B, NXT2, INPP4B, CPSF7, CLDN4, CCNA2, ABCC2, ERCC6, PGK1, UBE2R2, CD247, CDH1, PTK2, NCK2, LY96, TK1, PLRG1, XIAP, PAK1, TAB3, RPS6KA1, HKDC1, PABPC1L, PATJ, YWHAE, CAPN1, LLGL1, CLDN23, BCL2A1, NEO1, GABARAPL1, CDC34, POLD2, CASC3, RHOBTB1, TFDP2, CCND2, MBD4, HDAC1, HMGB1, FRS2, PLAU, CAMK2A, TGFB1, CASP1, HOMER2, RNASEH2C, CUL3, LEF1, UBE4A, FBXW7, RELA, POLR2E, SIGLEC1, GABARAP, CCNG1, ATF2, SLC8A1, CSNK1D, KEAP1, TNFSF13B, INPP5K, RFC5, JUN, IRS1, ITGA6, POLA2, SFN, DGKQ, CDC6, POLR3C, EP300, CARD9, NTNG1, HSP90B1, ABCA13, GTF2H3, PRPF19, SNRPD3, WDR82, GSTO2, MTOR, SOCS5, NFKB2, MSH2, NCOR1, PIK3C3, GADD45B, IFNGR1, MAP3K7, UBA2, GLI2, BCL2L11, SRSF10, GDF5, RAF1, THOC3, RCAN2, IFNGR2, CLP1, GNG11, SYNJ2, SMC3, ADH5, CD86, CDS1, GAPDH, HLA-DQB1, DAPP1, IL7R, MAGED1, CYP1A1, FAS, RASSF1, SMAD7, RRM1, IFITM1, OGG1, CDC5L, PPP2R1B, CHERP, NFATC2, ORC5, PI4KB, TEC, NOD2, CDC20, BMP6, EME1, PIK3R3, ENPP1, CCDC12, TDG, GSTM3, POLE3, RASGRP3, ANAPC13, ENO2, GCLM, POLR3D, WWC1, WNT2B, ITGA4, RFC3, POLE, GTF2H1, SF3A3, STK11, FOXO3, SOX2, ESR1, POLR2F, GRK3, PIK3CD, ABCA12, CARD11, SF3B2, ERCC1, PFKFB2, WNT3, PRKAA1, GPX4, UBE2D4, SNRPB, ABCC1, GNB2, PKMYT1, PLA2G4C, UBE3A, ERCC5, CBLC, PIAS1, GSPT1, BBC3, SMURF2, IKBKE, IRF1, SF3A1, ORC1, NTNG2, IL18, IGFBP3, PVR, ERBIN, MUTYH, CDIPT, SOCS2, SOCS3, NAT1, PAK2, THRA, PIP5K1A, MSH3, WDR33, CD22, UBA7, CD81, SLC9A1, USP7, CFLAR, PPP2R3A, CCL20, UBE3C, ALDOA, CCR7, GRK2, TYMP, MKNK2, ABCA5, LSM5, PLCG2, MMP9, GRB2, S1PR1, NFKBIE, PARP1, ADCY7, GNAI2, ZMAT2, CLDN9, ABCA10, DHX16, NEIL1, UGT1A6, JAM2, TCF7, CDC27, NEGR1, TEAD2, GAB2, INPP5J, FBXO2, MGST3, RPS6KA2, TP53BP2, CREBBP, SERPINE1, MED16, SF3A2, CCR2, UBE2L6, CCNE1, SMAD2, FOXO4, MYC, BIVM, CDC26, ANAPC1, NECTIN3, HDAC2, G6PD, EGFR, STEAP3, EXO1, UBE2C, NCOA2, HLA-C, HUWE1, EFTUD2, CX3CL1, TNFRSF10A, WNT7A, GGT7, WNT4, PIP4K2A, CD3E, PREX1, YWHAQ, PRKCD, UBE2Q1, PRPF8, THOC1, RBL1, ID1, MDM2, SNRPC, HLA-DRA, NXT1, HNRNPU, NCAM1, MCM6, GNAI3, BMP2, DDX23, FZD1, ULK1, PPP2R2C, MAPK13, DGKD, ACP5, SOCS1, PABPC3, UBE2O, SESN2, EDN1, HERC4, RAG1, CXCL16, HNRNPM, ALYREF, GLUD2, UBE2J2, CLDN16, SMAD4, HLA-A, SRSF1, NF2, MAOB, MCM3, FZD2, RAD54L, ALDH1A3, NRAS, AFP, BDNF, VCAN, UBE2Q2, PIP4K2C, BRCA1, CALML5, NFKB1, NEIL3, SIRT1, DDX46, SNRPA1, TXNL4A, SMS, KLHL13, ABCC4, APEX2, MCM5, E2F3, RCHY1, TF, MAP2K6, TFRC, RAC2, PTPN11, GPX3, RB1, INPPL1, HERC3, JAK2, ABCG1, PLCG1, SRSF7, PIAS2, UBE2A, FEN1, UBR5, IRAK3, CDH2, PTPN6, ITGB8, RAD51, PRKCA, ERCC2, WNT10A, PDK1, PPIL2, AGAP2, TRIM37, STAG1, CARD6, SH2B3, WNT9A, SRSF6, DGKA, HSP90AB1, GSTM2, CDC40, LTB, CDK4, CNTN2, GSTA4, FIP1L1, STUB1, HNRNPK, SRSF3, SRM, CUL2, PYCARD, MAPK12, NEDD4L, MCM7, CXCL10, TNFSF10, PCBP1, ACTG1, PARP3, CXCL12, VAV1, ITGA9, DHX8, ANGPT4, LIG1, RAD23B, PRPF40B, UPF3A, ZMAT3, ATP2A2, PFKL, HLA-B, HDAC3, CUL1, UBE2J1, ITCH, RRM2, PIP5K1C, NTF4, CCNB3, BCL2L1, ADCY6, PDCD1LG2, TOP3A, DNM1L, NAA38, SRSF9, ALDH3B2, TNFRSF10B, TGFB2, CD40, XDH, GLS, SDC2, FOXO6, EPHX1, SMG6, UBE2N, MALT1, MAG, OCLN, TRIP12, CDH3, SF3B4, SNRNP70, NOTCH1, PPP2R5A, LBP, ERC1, IMPA2, TREX1, CBR3, DDX5, SIAH1, LSM4, CETN2, PLCD3, NGF, PRDM4, INPP5B, CUL4A, STK4, SYNJ1, RASGRP2, SF3B5, TIAM1, L1CAM, RBMX, BUB3, CR2, LIG4, CXCL8, GSR, MAP2K3, CHEK1, CAMK2B, E2F5, CDKN1A, GSTK1, HK2, BCL10, INPP5D, ITPKC, CISH, JAM3, CYP2S1, STAT3, UCKL1, CSTF2T, CYP2E1, ID2, PAK6, FOXO1, SERPINB5, PARD6G, POLE4, SNRPE, CASP9, TNFRSF1B, MEFV, GSK3B, ITGB7, PRKAR2A, CTNNB1, CSTF1, U2AF2, POLA1, HNRNPA3, SYMPK, CPSF4, RBM17, IRAK1, CDKN1C, MLKL, RFC1, HSD11B1, CYP1B1, PPP3CC, CDC7, HLA-DRB1, CPSF6, NLGN2, MAPK8, TBK1, RASSF6, SGK1, HSPA1L, TIRAP, BIRC5, BMPR1A, CYCS, ATG3, ROCK2, RHEB, MED24, WNT11, ZBTB17, PI4K2B, PGD, TAP1, ABCB6, CDKN2B, MAPK7, ABCB8, ELF5, BIRC3, CREB3L1, MGRN1, PGAM5, SOCS6, LCK, FZD8, NTRK2, PMAIP1, WWP1, CDH4, XPA, HBS1L, ESPL1, HK1, PPP1CB, CCL5, RAD21, IDH2, BAX, ATF4, ABCA7, PRPF6, TAB1, SAE1, THRB, MSH6, DVL3, SDC3, RPA1, PRKAG2, PPP1CC, MAPK10, GNG4, TNFRSF1A, GGT6, G6PC3, MGST2, CGAS, ANAPC2, SMNDC1, SESN1, UPF2, GGT1, EGLN1, BCL3, EGF, CYBB, CDA, WNT3A, CASP7, PRPF3, UBE2G1, NTF3, DGKH, BPNT2, POLR3B, ABCG2, ITPA, TRAF1, MAD1L1, JAK3, RNASEH2A, ICAM1, ARRB1, KIDINS220, CCL28, PIK3CB, PAPOLG, VEGFA, TGFBR2, IL1A, AKT2, SNRNP200, MAGI2, BNIP3, WWP2, DGKG, RPA3, GTSE1, PIK3C2A, WBP11, ADCY9, CCR10, VCAM1, CXCL11, PABPC4L, TIMP1, SF3B3, FMO5, PIK3C2B, POLD4, RFC2, STK3, SMC1A, CDKN1B, SDC4, NGFR, ABCA1, MED4, SRRM1, GRK1, EIF4A3, CADM3, CCND1, ITPKB, SART1, KLF2, DLG1, RIGI, TNFSF14, NOS3, TICAM1, MCM4, CDC16, IL15RA, ARHGDIA, UBE2L3, TRA2A, ANGPT1, MAPK1, ABCA2, ITPR2, DPYD, PARD6B, UNG, RPA4, AQR, SF3B1, IL6, PABPC4, CD274, DDB2, RHOBTB2, PUF60, MAP3K8, CHEK2, PIK3AP1, NECTIN1, AMOT, NRCAM, DAZAP1, CNTN1, TRIP6, VEGFC, PPP3CA, IKBKG, CDC25A, DDB1, DIO1, AIM2, DHX15, PPP2R5B, CDC14A, FZR1, TP53I3, POLD1, NLRP3, CAMK2D, MAPK11, CCN2, PLK1, PAK3, SORT1, SHISA5, NHEJ1, CD72, IGF1R, RHOA, PARP4, NCAM2, TCERG1, UBE2E3, MAP3K1, SLC11A1, SNAI2, PFKFB1, TOP3B, STING1, HMOX1, PPM1D, PSTPIP1, CXCL2, BEX3, HLA-DMA, F11R, CD58, ALCAM, TSC2, ICAM2, NFASC, MAVS, CDC45, ABCC9, IL1R1, INPP1, POLB, ITGB2, SRSF2, RAP1B, ALDH3A1, SKP1, WNT5A, SOD2
Column: 41598_2017_19010_MOESM14_ESM.xlsx-LN2_vs_LN3-Unnamed_226
Caption: of each CoGE related to each 8 + 2 hallmarks. See also Supplementary Tables **7A**  Supplementary table 7A

Paper: PMC5792437 (part 61 of 66)
